Paper: PMC12525703
Gene lists read by software from the paper's tables and supplementary files (Rummagene). Names were converted to human gene symbols, whatever the organism studied; row order is not kept.

Column: nutrients-17-03092.nxml-Table_1-Phytochemical
Genes (40): AKR1B1, AKR1B10, AKR1C2, AKR1C4, ALOX5, APP, CA1, CA2, CA3, CA4, CA5A, CA6, CA9, CYP1A2, CYP2C19, CYP2C9, CYP3A4, EGFR, ELANE, ERBB2, ESR1, ESR2, F3, FYN, HSD11B1, LCK, MIF, MMP1, MMP2, MMP9, NFE2L2, PIK3CA, PIK3CB, PTGS1, PTPN1, SLC6A2, STAT3, SYK, TLR4, TTR

Column: nutrients-17-03092.nxml-Table_1-Target
Genes (21): AKR1B1, AKR1B10, AKR1C2, AKR1C4, APP, EGFR, ELANE, ERBB2, ESR1, FYN, LCK, MAPK1, MMP1, MMP12, MMP13, MMP2, MMP9, PTGS1, PYGL, SLC6A2, TTR

Column: nutrients-17-03092.nxml-Table_1-Phytochemical_1
Genes (18): AKR1B1, AKR1B10, AKR1C2, AKR1C4, APP, EGFR, ERBB2, ESR1, FYN, LCK, MMP1, MMP12, MMP2, MMP9, PTGS1, PYGL, SLC6A2, TTR

Column: nutrients-17-03092.nxml-Table_1-Target_1
Genes (19): AKR1B1, AKR1B10, APP, BACE1, CA1, CA2, CA9, EDNRA, ELANE, MAPK1, MMP12, MMP13, MMP2, PDE4D, PDE5A, PRKCA, PRKCD, PYGL, SLC37A4
